Paper: PMC2953615
Source: Rummagene, which extracts columns of genes from supplementary tables. Genes are given as human symbols even where the study used another organism, and not in the table's order.

Column: v1.xml-Table_1-Gene_protein
Genes (26): ALMS1, ARL13B, BBS1, BBS10, BBS12, BBS2, BBS4, BBS5, BBS7, CC2D2A, DNAAF2, DNAH5, DNAI2, DNAL1, INPP5E, LCA5, MKS1, NPHP3, OFD1, RP1, RPGR, RPGRIP1, RPGRIP1L, RSPH4A, RSPH9, TULP1
